Paper: PMC10685570
Gene lists read by software from the paper's tables and supplementary files (Rummagene). Names were converted to human gene symbols, whatever the organism studied; row order is not kept.

Column: 12943_2023_1908_MOESM1_ESM.docx-1-Marker
Caption: aim to investigate whether simultaneous targeting of type I IFN activity towards Clec9A and PD-L**1**  Additional file 1
Genes (12): PTPRC, CD274, CD38, CD101, CD19, IFNAR1, SELL, CD4, CD40, XCR1, CD8A, CD44
